Paper: PMC3945223
Gene lists read by software from the paper's tables and supplementary files (Rummagene). Names were converted to human gene symbols, whatever the organism studied; row order is not kept.

Column: pgen.1004176.s014.xlsx-correlation_values-Unnamed_1
Caption: the original movie dataset, consistent with a false-detection rate of about 15% (see Supplementary **File S3**)  Tacked cells and permuted values. Pearson and Spearman correlations values are shown for all the genes in our dataset only for cells that were tracked along all frames for all six comparisons. Correlation values after the permutation are also shown. The results of the validation analysis of the 19 genes are shown as well.(XLSX)  Click here for additional data file
Genes (433): ACOT7, ACTR1A, ACTR2, ACYP2, AFDN, AKAP8L, ALDH3B1, ANGPTL4, ANLN, AOAH, APLP2, ARHGAP17, ARHGAP18, ARID1B, ARL3, ARL6IP1, ARPC1A, ARPC2, ARPC3, ARPC4, ASAP2, ATF1, ATG3, ATP5F1C, ATP5MF, ATP5MJ, BAG1, BAG2, BAG3, BAIAP2, BANK1, BCCIP, BEST3, BOD1L1, BRMS1, BSG, BTK, C9orf40, CACNA2D1, CALD1, CALM1, CALM2, CALM3, CAST, CAV1, CBX5, CCDC12, CCDC50, CCDC74A, CCT8, CD164, CD2AP, CD63, CDADC1, CDC37, CDK3, CDKN3, CFAP251, CFAP97, CHCHD10, CHCHD2, CHORDC1, CHURC1, CISD1, CKS2, CLCN3, CLIC1, CLIC4, CLINT1, CLPTM1, CNN3, COA4, COPS6, COPZ1, COX16, COX17, CRKL, CSNK1A1, CSTF3, DAD1, DAP, DAZAP2, DCBLD2, DDT, DDX10, DDX18, DDX46, DDX5, DEK, DESI2, DEXI, DHX15, DHX16, DKKL1, DLGAP1, DMTF1, DNAJA1, DNMT1, DPH1, DYNC1H1, DYNLRB1, EED, EEF1A1, EEF1E1, EEF2KMT, EIF1AX, EIF2S3, EIF3A, EIF3K, EIF4A1, EIF4E2, EIF4EBP1, EIF4H, EIF5B, EMP3, ENO1, ENSA, ENY2, ERH, EZR, FABP5, FAU, FBXO9, FEZ2, FIGN, FLAD1, FLNB, FNBP1, FOSL1, FSCN1, FUBP1, FXYD5, GABARAP, GALNT2, GAP43, GAPDH, GARRE1, GCHFR, GLO1, GLRX, GNG11, GPANK1, GSPT1, GTF2F2, HAT1, HCST, HDAC2, HDGF, HMGA2, HMGB1, HMGN1, HMGN2, HMGN3, HMGXB4, HMMR, HNRNPA1, HNRNPA2B1, HNRNPC, HNRNPD, HNRNPM, HSP90AA1, HSP90AB1, HSPB1, IFT20, IL3RA, ILF2, INPP4B, IQCK, ISOC1, JAGN1, JPT1, KATNA1, KLHL31, LARP1, LETM2, LGALS1, LGALS3, LIMA1, LMNA, LONRF3, LOXL2, LPIN2, LRRC59, LRRFIP1, LSM3, LYAR, MAP2K2, MAPK1, MAPKAP1, MBNL2, MCEE, MDH1, METAP2, MMADHC, MPLKIP, MRPL37, MRPS18B, MRTO4, MSH6, MSN, MSRA, MTCL1, MTPN, MYH9, MYOF, MZT2A, NACA, NCBP2, NDUFAF2, NDUFB8, NDUFC1, NEXN, NGRN, NHERF1, NIFK, NME2, NME4, NMT1, NOL7, NOPCHAP1, NPAT, NPEPPS, NPM1, NQO1, NSMCE4A, NTAN1, NUCKS1, NUCLEOLIN, NUDCD2, NUDT3, PABPN1, PAGE1, PAK2, PAWR, PCBD1, PCMTD2, PDCD5, PDIA5, PFDN5, PFN1, PGK1, PHB2, PHPT1, PIGY, PIN4, PLEC, PLS3, PNN, POLR2G, POLR3GL, PPFIBP1, PPIA, PPP1R14B, PPP1R2, PRC1, PREPL, PROCR, PRPF40A, PSIP1, PSMA1, PSMA7, PSMB1, PSMB6, PSMC1, PSMC4, PSMD1, PSMD12, PSMD6, PSMD8, PSME1, PSMF1, PSPC1, PTMA, PTMS, PTPN1, PTPN11, PTTG1IP, PXK, RAB11A, RAB1A, RAB33A, RAC1, RACK1, RANBP1, RASIP1, RAVER1, RBM27, RBM41, RBM8A, RBX1, RFC1, RGS10, RHD, RPA2, RPAP3, RPL11, RPL13A, RPL18, RPL24, RPL29, RPL36, RPL37, RPL4, RPL41, RPL5, RPL6, RPL7A, RPL8, RPLP0, RPLP1, RPLP2, RPS12, RPS13, RPS16, RPS17, RPS18, RPS19BP1, RPS20, RPS23, RPS24, RPS25, RPS28, RPS3A, RPS7, RRAS, RRM1, RSL1D1, RTRAF, S100A10, SAFB2, SAP30BP, SARNP, SCAMP2, SEC14L1, SEC62, SELENOM, SERF2, SERPINB6, SF3B1, SF3B6, SH3GLB1, SH3KBP1, SLBP, SLC20A2, SLC25A37, SLC6A7, SLTM, SMS, SNU13, SNX3, SNX6, SPART, SPATA12, SPATS2, SPCS1, SPCS2, SRM, SRRM1, SRRM2, SRSF7, SSBP1, STAU1, SUMO2, SVBP, TARS1, TBCB, TDG, TES, TFAM, TIMP2, TJP1, TLCD1, TLN2, TMA7, TMEM123, TMEM132D, TMPO, TOMM7, TOMM70, TOP1, TPM1, TPM3, TRA2B, TRAPPC6A, TRIM25, TRIR, TUBA1B, TUBA1C, TUBB4B, TWF1, TXN, TXNL1, TXNRD1, U2AF1, U2SURP, UAP1, UBE2D2, UBE2L3, UBE2Q2, UBE2V1, UGCG, UGP2, UPK2, UQCRB, UQCRFS1, USP10, USP14, UTP23, UTP4, VAPA, VASP, VBP1, VCL, VMP1, VPS26A, VPS29, VPS4B, WASF2, WDR1, WDR43, XRCC6, YAF2, YAP1, YBX1, YBX3, YTHDC1, YWHAE, YY1, ZFAND2A, ZFR, ZFYVE21, ZMYND8, ZNG1E

Column: pgen.1004176.s014.xlsx-correlation_values-Unnamed_31
Genes (287): ACOT7, ACTN4, ACTR1A, ACTR2, ACYP2, AFDN, AKAP8L, ANGPTL4, ANLN, AOAH, APLP2, ARHGAP17, ARHGAP18, ARID1B, ARL3, ARL6IP1, ARPC1A, ARPC3, ARPC4, ATF1, ATG3, ATP5F1C, BAG1, BAG3, BAIAP2, BANK1, BEST3, BSG, C9orf40, CACNA2D1, CALM1, CAST, CAV1, CCDC12, CCDC74A, CD2AP, CD63, CDKN3, CFAP251, CFAP97, CHCHD10, CHLSN, CHORDC1, CHURC1, CISD1, CLIC1, CLINT1, CLPTM1, CNN3, COPZ1, COX16, COX17, CRKL, CSNK1A1, CSTF3, DAD1, DCBLD2, DDT, DDX10, DDX46, DDX5, DEK, DESI2, DEXI, DHX15, DHX16, DKKL1, DNAJA1, DNMT1, DPH1, DYNC1H1, DYNLRB1, EED, EIF1AX, EIF2S3, EIF3K, EIF4A1, EIF4EBP1, EIF4H, EMP3, ENO1, ENSA, ERH, EZR, FGGY, FLNB, FOSL1, FSCN1, GALNT2, GAP43, GAPDH, GARRE1, GLRX, GPANK1, GSPT1, GTF2F2, HAT1, HCST, HDGF, HMGA2, HMGB1, HMGN3, HMGXB4, HNRNPA1, HNRNPA2B1, HNRNPD, HNRNPM, HSP90AA1, HSP90AB1, IFT20, INPP4B, IQCK, ISOC1, KLHL31, LARP1, LGALS1, LGALS3, LIMA1, LMNA, LOXL2, LPIN2, LRRC59, LRRFIP1, LSM3, LYAR, MAPKAP1, METAP2, MMADHC, MRPS18B, MRTO4, MSN, MTPN, MYH9, MYOF, NAA50, NACA, NCBP2, NDUFAF2, NHERF1, NIFK, NME4, NMT1, NOL7, NOPCHAP1, NPAT, NPEPPS, NQO1, NSMCE4A, NTAN1, NUCLEOLIN, NUDCD2, PAGE1, PAK2, PAWR, PCBD1, PDCD5, PFDN5, PIN4, PNN, POLR3GL, PPIA, PPP1R14B, PRC1, PREPL, PSIP1, PSMA1, PSMA7, PSMB6, PSMC1, PSMC4, PSMD12, PSMD8, PSME1, PSMF1, PSPC1, PTMS, PTPN1, PTPN11, PTTG1IP, PXK, RAB11A, RAB33A, RAC1, RANBP1, RAVER1, RBM27, RBX1, RFC1, RGS10, RHD, RPA2, RPL11, RPL13A, RPL18, RPL24, RPL29, RPL36, RPL37, RPL4, RPL5, RPL6, RPL7A, RPLP0, RPLP1, RPLP2, RPS13, RPS16, RPS18, RPS19BP1, RPS20, RPS24, RPS25, RPS28, RPS3A, RRAS, RRM1, RSL1D1, S100A10, SAP30BP, SARNP, SCAMP2, SEC62, SERF2, SF3B6, SH3GLB1, SH3KBP1, SLC20A2, SLC25A37, SMS, SNU13, SNX3, SNX6, SPATA12, SPCS1, SPCS2, SRRM1, SSBP1, STAU1, SUMO2, SVBP, TARS1, TDG, TES, TLN2, TMEM123, TMEM132D, TMPO, TOP1, TPM1, TPM3, TRA2B, TRAPPC6A, TRIR, TUBA1B, TUBA1C, TUBB4B, TXN, TXNL1, U2AF1, U2SURP, UAP1, UGCG, UGP2, UPK2, USP10, USP14, UTP23, UTP4, VAPA, VBP1, VCL, VMP1, VPS26A, VPS29, VPS4B, WDR1, WDR43, XAGE1B, YAP1, YBX1, YBX3, YTHDC1, YY1, ZC3H4, ZFAND2A, ZFYVE21, ZMYND8

Column: pgen.1004176.s014.xlsx-validation_analysis-Unnamed_0
Genes (19): ARPC3, ATP5MF, CACNA2D1, CALM3, CHORDC1, CLIC4, CSNK1A1, DEXI, FIGN, HMGN3, HMMR, ISOC1, PSMA7, PSMC4, TARS1, TFAM, VBP1, VPS29, YAP1

Column: pgen.1004176.s013.xlsx-Sheet1-Unnamed_1
Caption: We found 74 candidate motility genes (Supplementary File S1, **S2**)  Candidate motility genes. 74 candidate motility genes are shown along with their correlation values (both Spearman and Pearson), correlation values after binning, gene description, subcellular localization, etc.(XLSX)  Click here for additional data file
Genes (74): ACTR1A, ACTR2, ARHGAP17, ARHGAP18, ARPC3, ATP5MF, BAIAP2, BANK1, BSG, CACNA2D1, CALD1, CALM2, CALM3, CAV1, CFAP251, CHORDC1, CLIC1, CLIC4, COA4, COX17, CSNK1A1, DAP, DDX46, DEXI, DHX16, DNAJA1, EIF4EBP1, ERH, EZR, FAU, FIGN, GABARAP, HCST, HMGN3, HMMR, HSPB1, IFT20, ISOC1, LOXL2, LRRC59, NEXN, NMT1, PABPN1, PFN1, PGK1, PSMA7, PSMC4, RAC1, RBM41, RBM8A, RBX1, RHD, RPA2, RPL11, S100A10, SERF2, SLC6A7, SPATA12, SRM, SRSF7, STAU1, TFAM, TLN2, TOMM70, TUBA1C, U2AF1, U2SURP, UBE2D2, VAPA, VBP1, VPS29, WASF2, YAP1, ZFR

Column: pgen.1004176.s012.xlsx-Sheet1-Unnamed_0
Caption: set of 566 different proteins. These proteins have diverse cellular localizations and functions (Supplementary **File S1**)  Correlation values. Pearson and Spearman correlations values are shown for all the genes in our dataset for all six comparisons.(XLSX)  Click here for additional data file
Genes (477): ACAD11, ACOT7, ACTR1A, ACTR2, ACYP2, ADK, AFDN, AKAP8L, ALDH3B1, ANGPTL4, ANLN, ANXA8, APIP, APLP2, ARHGAP17, ARHGAP18, ARID1B, ARL3, ARL6IP1, ARPC1A, ARPC2, ARPC3, ARPC4, ASAP2, ATAD2, ATF1, ATG3, ATP5F1C, ATP5MF, ATP5MJ, BAG1, BAG2, BAG3, BAIAP2, BAIAP2L1, BANK1, BCCIP, BEST3, BIN2, BOD1L1, BRMS1, BSG, BTK, C19orf33, C1QBP, C9orf40, CACNA2D1, CACYBP, CALD1, CALM1, CALM2, CALM3, CAST, CAV1, CBX5, CCDC12, CCDC50, CCDC74A, CCT8, CD164, CD2AP, CD63, CD68, CDADC1, CDC37, CDK3, CDKN3, CFAP251, CFAP97, CHCHD10, CHCHD2, CHORDC1, CHURC1, CINP, CISD1, CKS2, CLCN3, CLIC1, CLIC4, CLINT1, CLPTM1, CNN3, CNPY3, COA4, COPS6, COPZ1, COX17, COX7C, CRKL, CSNK1A1, CSTF3, DAD1, DAP, DAZAP2, DCBLD2, DDT, DDX10, DDX18, DDX43, DDX46, DDX5, DEK, DESI2, DEXI, DHX15, DHX16, DKKL1, DLGAP1, DMTF1, DNAJA1, DNMT1, DPH1, DUSP18, DYNC1H1, DYNLRB1, EED, EEF1A1, EEF1E1, EEF2KMT, EIF1AX, EIF2S3, EIF3A, EIF3K, EIF4A1, EIF4EBP1, EIF4H, EIF5B, EMP3, ENO1, ENSA, ERG, ERH, EZR, FABP5, FADD, FAU, FBXO9, FEZ2, FIGN, FLAD1, FLNB, FNBP1, FOSL1, FSCN1, FUBP1, FXYD5, FYTTD1, GADD45GIP1, GALNT2, GAP43, GAPDH, GARRE1, GLO1, GLRX, GNE, GNG11, GPANK1, GRPEL1, GSPT1, GTF2F2, H2BC9, HAT1, HCST, HDAC2, HDGF, HMGA2, HMGB1, HMGN1, HMGN2, HMGN3, HMGXB4, HNRNPA1, HNRNPA2B1, HNRNPC, HNRNPD, HNRNPM, HSP90AA1, HSP90AB1, HSPB1, IFITM2, IFT20, IL3RA, ILF2, ILRUN, INPP4B, IPMK, IQCK, ISOC1, JAGN1, JPT1, KATNA1, KIF22, KLF3, KLHL31, LARP1, LETM2, LGALS1, LGALS3, LIMA1, LMNA, LONRF3, LOXL2, LPIN2, LRRC59, LRRFIP1, LSM3, LYAR, MAML2, MAP2K2, MAPK1, MAPKAP1, MBNL2, MCEE, MDH1, MEGF6, METAP2, METTL4, MMAA, MMADHC, MPLKIP, MRPL37, MRPS18B, MRTO4, MSH6, MSN, MSRA, MTCL1, MTPN, MYH9, MYO16, MYOF, MZT2A, NACA, NCBP2, NDUFAF2, NDUFB8, NDUFC1, NDUFS4, NEXN, NGRN, NHERF1, NME1-NME2, NME2, NME4, NMT1, NOL7, NOPCHAP1, NPAT, NPEPPS, NPM1, NPM3, NQO1, NSMCE4A, NTAN1, NUCKS1, NUCLEOLIN, NUDCD1, NUDCD2, NUDT3, PABPN1, PAGE1, PAK2, PCBD1, PCMTD2, PDCD5, PDIA5, PDLIM5, PFDN5, PFN1, PFN4, PGK1, PHB2, PHPT1, PIGY, PIN4, PLEC, PLS3, PNN, POLR1D, POLR2G, POLR3GL, PPFIBP1, PPIA, PPP1R14B, PPP1R2, PRC1, PREPL, PRPF31, PRPF40A, PSIP1, PSMA1, PSMA7, PSMB1, PSMB6, PSMC1, PSMC4, PSMD1, PSMD12, PSMD6, PSMD8, PSME1, PSMF1, PSPC1, PTMA, PTMS, PTPN1, PTPN11, PTTG1IP, PWP1, PXK, RAB11A, RAB1A, RAB33A, RAB5IF, RAC1, RACK1, RAD51AP1, RAD51B, RANBP1, RASIP1, RAVER1, RBM27, RBM41, RBM8A, RBX1, RFC1, RGS10, RHD, RPA2, RPAP3, RPL11, RPL12, RPL13A, RPL18, RPL24, RPL29, RPL36, RPL37, RPL4, RPL41, RPL5, RPL6, RPL7A, RPL8, RPLP0, RPLP1, RPLP2, RPP40, RPS12, RPS13, RPS16, RPS17, RPS18, RPS19BP1, RPS20, RPS23, RPS24, RPS25, RPS28, RPS3A, RPS7, RRAS, RRM1, RSL1D1, RTRAF, S100A10, SAFB2, SAP30BP, SARNP, SCAMP2, SEC14L1, SEC62, SELENOM, SERF2, SF3B1, SF3B6, SH3GLB1, SH3KBP1, SLBP, SLC20A2, SLC25A37, SLC6A7, SLTM, SMS, SNRPC, SNU13, SNX3, SNX6, SPART, SPATA12, SPATS2, SPCS1, SPCS2, SRI, SRM, SRRM1, SRRM2, SRSF7, SSBP1, STAU1, SUMO2, SVBP, TARS1, TBCB, TDG, TES, TFAM, THAP7, TIMP2, TJP1, TLCD1, TLN2, TMA7, TMEM123, TMEM132D, TMPO, TOMM7, TOMM70, TOP1, TPM1, TPM3, TRA2B, TRAPPC6A, TRIM25, TRIR, TUBA1B, TUBA1C, TUBB4B, TWF1, TXN, TXN2, TXNL1, TXNRD1, U2AF1, U2SURP, UAP1, UBE2D2, UBE2L3, UBE2Q2, UBE2V1, UGCG, UGP2, UPF2, UPK2, UQCRB, UQCRFS1, USP10, USP14, UTP11, UTP23, UTP4, VAPA, VASP, VBP1, VCL, VMP1, VPS26A, VPS29, VPS4B, WASF2, WDR1, WDR43, XRCC6, YAF2, YAP1, YBX1, YBX3, YTHDC1, YWHAE, YWHAG, YY1, ZFAND2A, ZFR, ZFYVE21, ZMYND8, ZNF320, ZNG1E
